Paper: PMC10084639
Source: Rummagene, which extracts columns of genes from supplementary tables. Genes are given as human symbols even where the study used another organism, and not in the table's order.

Column: 12864_2023_9295_MOESM15_ESM.txt--Gene_symbol
Caption: 5,065 imputed sequence variants, from which eight were significantly associated with BFT (Additional file **15**)  Additional file 15. List of genes ID and genes symbols within the 6 pleiotropic QTL
Genes (89): ABCD4, ABL1, ACOT4, ACOT6, AKAP3, ALDH6A1, ALPK2, ANK1, AREL1, ASS1, BBOF1, BCL2, BMP2, CCND2, CDH20, CFAP77, CHGB, COQ6, CPLX4, CSGALNACT1, DLST, DNAL1, DPF3, ENTPD5, EXOSC2, FAM161B, FERMT1, FIBCD1, FUBP3, HEATR4, HIPK2, HMCN2, IKBKB, ISCA2, JAG1, JDP2, KDSR, KIAA1549, LAMC3, LIN52, LTBP2, MC4R, MED27, MIDEAS, NDUFA9, NEDD4L, NPC2, NUMB, PAPLN, PGF, PHLPP1, PIGN, PLCB1, PLCB4, PLPP7, PNMA1, POMT1, PRDM12, PRNP, PROX2, PRRC2B, PRRT1B, PSD3, PSEN1, PTGR2, QRFP, RAPGEF1, RASSF2, RBM25, RELCH, RGS6, RIOX1, RNF152, RNF170, RPS6KL1, SHLD1, SIPA1L1, SYNDIG1L, THAP1, TNFRSF11A, TTLL5, VRTN, VSX2, YLPM1, ZC3HAV1, ZC3HAV1L, ZCCHC2, ZNF410, ZNF532
